Paper: PMC11836257
Gene lists read by software from the paper's tables and supplementary files (Rummagene). Names were converted to human gene symbols, whatever the organism studied; row order is not kept.

Column: 12672_2025_1945_MOESM4_ESM.xlsx-Table_S3-Unnamed_1
Genes (39): ABAT, AGXT, AGXT2, ALDH4A1, ALDH5A1, ANPEP, ASNS, ASPA, ASS1, CAD, CPS1, DDO, G6PD, GAD1, GAD2, GCLC, GCLM, GFPT2, GGT1, GGT5, GGTLC1, GGTLC2, GLS, GLUD2, GPT2, GPX1, GPX2, GPX3, GPX4, GSR, GSS, GSTA1, GSTM1, GSTM2, IDH1, IL4I1, LOC102724197, NIT2, PPAT
